Paper: PMC13679039
Gene lists read by software from the paper's tables and supplementary files (Rummagene). Names were converted to human gene symbols, whatever the organism studied; row order is not kept.

Column: jp6c05008_si_007.pdf-1-S26
Genes (6): RPS17 RPS27 RPS18 RPS15 RPS28 RPS16

Column: jp6c05008_si_007.pdf-2-S9
Genes (8): RPS18 RPS16 RPS13 RPS20 RPS21 RPS15 RPS19 RPS17

Column: jp6c05008_si_007.pdf-2-Unnamed_1
Genes (7): RPS23 RPS28 RPS25 RPS19 RPS18 RPS24 RPS27
